Paper: PMC12050339
Source: Rummagene, which extracts columns of genes from supplementary tables. Genes are given as human symbols even where the study used another organism, and not in the table's order.

Column: 41392_2025_Article_2177.nxml-Table_3-Genes_symptomatic_lymphatic_disorders
Genes (11): ADAMTS3 CALCRL CCBE1 EPHB4 FBXL7 FLT4 GJC2 ITGA9 KIF11 PTPN14 SOX18
